Paper: PMC11733536
Gene lists read by software from the paper's tables and supplementary files (Rummagene). Names were converted to human gene symbols, whatever the organism studied; row order is not kept.

Column: can-24-2248_supplementary_table_8_suppst8.xlsx-Sheet1-Unnamed_2; can-24-2248_supplementary_table_8_suppst8.xlsx-Sheet1-Unnamed_10
Genes (13): DLX1, DLX2, DLX5, DLX6, EMX1, EMX2, EOMES, FOXG1, GSX2, LHX6, NKX2-1, PAX6, TBR1
